Paper: PMC1064102
Source: Rummagene, which extracts columns of genes from supplementary tables. Genes are given as human symbols even where the study used another organism, and not in the table's order.

Column: bcr954-S2.xls-Sheet1-Unnamed_3
Caption: seemed to be induced. Among these genes are well-known oestrogen targets such as TFF1 (PS**2**)  Additional File 2An Excel file containing gene expression data, namely Incyte spot ID, accession number, sequence name and description, and the Rosetta Resolver output data columns: log(ratio), P value and log(error)  Click here for file
Genes (1555): A2M ABCA1 ABCA3 ABCB10 ABCB4 ABCC2 ABCC3 ABCC5 ABCC6 ABCF2 ABHD3 ACBD3 ACER3 ACOT13 ACP3 ACTA2 ACTB ACTG1 ACTG2 ACTL6A ACTR3 ADAM10 ADAM12 ADAM15 ADAM21 ADAM9 ADAP2 ADD1 ADD3 ADGRE2 ADI1 ADIRF ADORA1 ADPRM AFM AGPS AGR2 AGRN AHCY AHNAK AHSG AIM2 AKR1C4 AKR1D1 AKR7A2 AKTIP ALCAM ALDH1A3 ALDH1L1 ALDH3B1 ALDH3B2 ALDH4A1 ALDH7A1 ALDOA ALDOC ALMS1 ALOX12 ALOX15 ALOX15B ALOX5AP AMD1 AMFR AMPD2 AMY2B ANK2 ANKLE2 ANOS1 ANP32A ANP32B ANXA1 ANXA7 AOC3 AP1G1 AP1G2 AP3S1 APBA3 APC APLP2 APOD APP APPL1 AQP7 ARAF AREG ARHGAP35 ARHGAP5 ARHGAP8 ARHGDIB ARHGEF1 ARHGEF16 ARID4B ARL1 ARL3 ARL4C ARL6IP1 ARL6IP5 ARPC3 ARPC5 ARRB1 ART3 ARVCF ASAP1 ASB2 ASH2L ASIC2 ASNS ASPA ASPH ASS1 ATF4 ATF6 ATOX1 ATP2A1 ATP2B1 ATP5PB ATP6AP1 ATP6V0A1 ATP6V0E1 ATP6V1B2 ATP6V1G1 ATP7A ATP8B1 ATXN2L AURKA AURKB AVIL AVL9 AZIN1 AZU1 B4GALNT1 B4GALT1 B4GALT2 BAG1 BAMBI BAZ1B BBOX1 BCAP31 BCAR3 BCAT1 BCL2 BCL2L1 BHLHE40 BICD1 BIRC2 BIRC5 BLOC1S1 BLVRA BLVRB BMP1 BMPR1A BMPR2 BNIP1 BNIP3L BRCA1 BRDT BTBD6 BTBD8 BTG1 BTG3 BTN3A1 BTN3A2 BZW1 C11orf58 C1D C1QBP C1orf21 CALCA CALCOCO2 CALM2 CALR CAMK1G CAMK2N1 CAND1 CANX CAPN1 CAPN9 CAPNS1 CAPRIN1 CAPZA1 CAPZA2 CARD8 CARM1 CASP10 CASP3 CASP4 CBFA2T3 CBFB CCL13 CCL19 CCNB1 CCND1 CCNG2 CCNL2 CCT6A CD163 CD164 CD209 CD24 CD300C CD40LG CD59 CD63 CD80 CD86 CD99 CDC20 CDH1 CDH2 CDIN1 CDK11B CDK5R1 CDKN1A CDKN1B CDKN2A CDR2 CDS1 CEACAM3 CEACAM6 CEACAM8 CEBPZ CELF1 CELF3 CENPA CENPB CEP126 CEP135 CEP15 CEP170B CES2 CETN2 CFB CFDP1 CHD1 CHEK1 CHIT1 CHKB CHMP2A CHRNA2 CHST10 CHST15 CILP CIRBP CIT CITED2 CKMT2 CKS1B CKS2 CLASP2 CLCN3 CLCN5 CLDN11 CLDN12 CLDN4 CLEC16A CLGN CLIC1 CLIC2 CLIC4 CLIP2 CLK1 CLK2 CLK3 CLMN CLN5 CLNS1A CLP1 CLU CNN3 CNP COL1A1 COL7A1 COMT COPB2 COPRS COPS2 COX10 COX4I2 COX6A1 COX7A2L CP CPD CPE CPN2 CPNE3 CPO CPSF1 CPSF6 CPT1A CRABP2 CRAMP1 CREB3L1 CREBBP CREM CRH CRIP1 CRIP2 CRP CRTAM CSF2RB CSK CSNK1A1 CSNK2A1 CSPG5 CSRP1 CSTA CTBS CTDP1 CTNNA1 CTNND1 CTR9 CTSA CTSB CTSD CTSH CTSK CTSZ CTTN CUBN CUL2 CUL3 CXCL11 CXCL13 CXCL8 CXCR3 CYB5A CYBA CYLD CYP24A1 CYP27B1 CYP2A7 CYP2B6 CYP2J2 CYP51A1 CYP7B1 DAPP1 DAZAP2 DBI DCAF5 DCLRE1A DDB2 DDO DDX11 DDX17 DDX20 DDX21 DDX23 DDX24 DDX39A DDX3Y DDX42 DDX5 DEDD DENND4B DGKD DHCR7 DHRS2 DHX15 DIO2 DLC1 DLD DLG5 DLX4 DMTF1 DNAAF11 DNAJA1 DNAJB2 DNAJB6 DNAJC3 DNASE1L1 DNM1L DNMT1 DNMT3B DNPEP DNPH1 DNTT DOCK1 DPAGT1 DPP6 DPT DPYD DPYSL3 DRC4 DSC2 DSG2 DSP DTNA DTNB DTYMK DUSP6 DUT DYNLT3 DYRK1A DYRK2 DYSF E2F4 ECI2 EDC4 EEF1B2 EEF1G EEF2 EFNA1 EGF EGFR EGR3 EHD1 EIF2B2 EIF3A EIF3C EIF3E EIF4A2 EIF4B EIF4E2 EIF4H EIF5B ELAPOR1 ELF1 ELF2 ELF3 ELK4 ELL2 ELOC ELOVL5 EMD EMSY ENO1 ENO3 ENTPD5 ENTR1 EPB42 EPCAM EPHB3 EPHX1 EPHX2 EPRS1 ERBB3 ERLIN2 ERO1A ERP29 ESPL1 ETFA ETNK1 ETV2 EVL EZR F11 F2 F8 FABP4 FABP7 FADS1 FAM216A FAM50A FAM89B FANCA FARP2 FASTK FAU FBP1 FBXO21 FCGR2A FDFT1 FDPS FDXR FECH FEM1B FEN1 FEZ1 FGD1 FGFR1 FGL1 FGL2 FHL2 FKBP1A FKBP4 FKBP5 FKBP6 FKBP9 FLNB FMOD FN1 FNBP1 FOLR1 FOSB FOSL2 FOXA1 FOXJ1 FOXM1 FOXN3 FOXO3 FOXO4 FPGT FPR2 FSTL3 FTH1 FUCA1 FUS FUT1 FUT3 FUT8 FXYD3 FYB1 FYN FZD7 FZR1 G3BP1 G6PD GAA GABBR1 GABRA3 GABRG3 GADD45A GAL3ST4 GALNT1 GALNT2 GALNT3 GAP43 GARRE1 GATA3 GBA1 GBF1 GCA GCFC2 GCLC GDF15 GFRA1 GJA1 GJA8 GK GLA GLB1 GLMN GLUD1 GNA13 GNAI1 GNAQ GNB1 GNB2 GNG11 GNG2 GNG7 GOLGB1 GPC3 GPD2 GPI GPLD1 GPR143 GPR19 GPRC5A GPX1 GRAP GRB14 GRK5 GRN GSN GSTA4 GSTO1 GSTZ1 GTF2E1 GTF2H4 GTF3C1 GTPBP8 GTSE1 GYG2 H1-10 H1-2 H2AC17 H2AC18 H2AC8 H2AX H2BC21 H3-3B H6PD HACD1 HACL2 HADH HAVCR1 HAX1 HBB HBP1 HCCS HDAC7 HDLBP HERPUD1 HESX1 HEXA HEY1 HGD HGS HIF1A HIPK3 HK1 HLA-B HLA-DQB1 HMG20A HMGB1 HMGCL HMGCS1 HMGXB4 HMMR HNRNPA1 HNRNPA2B1 HNRNPDL HNRNPF HNRNPH1 HNRNPK HNRNPU HOOK2 HOXB2 HPX HRG HRH1 HS3ST2 HS6ST1 HSD3B2 HSF2 HSF4 HSPA1L HSPA5 HSPA8 HSPG2 HSPH1 HTATSF1 HTT HYAL2 IAPP IARS1 ICAM1 ICAM3 ID4 IDH2 IDS IER3 IFI44 IFI44L IFI6 IFNA2 IFNAR1 IFNGR1 IFRD1 IFRD2 IGF2R IGFBP4 IGFBP5 IGFBP7 IGSF1 IKBKG IL10 IL10RB IL11 IL11RA IL1B IL1R1 IL24 IL32 IL36R IL3RA IL4 IL6ST ILF2 ILF3 ILK IMPA2 IMPDH1 ING1 INPP5B INPP5D INPP5E IQGAP1 IREB2 IRF2 IRF6 IRF8 IRX5 ITGA2 ITGA3 ITGA6 ITGB1 ITGB3 ITGB4 ITGB8 ITM2B ITPK1 ITPKC IVD JAG1 JAM2 JMJD6 JRK JUN KALRN KAT2B KAT6A KCNK1 KCNK3 KDELR2 KDM5D KDSR KIAA0040 KIF11 KIF1B KIF20A KIF22 KIF2C KIF5B KLF5 KLRC3 KMO KMT5B KPNA1 KPNA2 KPNA3 KPNA4 KPNA6 KRT13 KRT15 KRT17 KRT2 KRT4 KRT7 KRT8 KRT83 KRTAP5-9 KYNU LAD1 LAGE3 LAMA3 LAMB1 LAMC2 LAMP1 LAMP2 LANCL1 LARP4B LASP1 LAT LDHA LDLRAD4 LEP LGALS1 LGALS3 LGALS3BP LGALS8 LHFPL6 LIG1 LIMA1 LITAF LLGL2 LMAN1 LMNB2 LMO7 LRPPRC LRRFIP1 LRRN1 LRRN3 LTBP2 LUC7L3 LYPLA1 LZTR1 MAGEA1 MAGEA12 MAGEA2 MAGEA6 MAML1 MAN1A1 MAN1A2 MAOA MAP1A MAP2K4 MAP3K11 MAP3K14 MAP3K6 MAP4 MAPK1 MAPK3 MAPK6 MAPK9 MAPKAPK2 MAPKAPK3 MAPT MARCKS MARCKSL1 MAT2A MATR3 MAZ MBD1 MBD3 MBD4 MBNL1 MBNL2 MBOAT7 MBTPS2 MCF2L MCM5 MCM7 MDH1 MDH2 ME1 MED14 MED22 MED6 MEF2A MEIS3 MESD METTL1 MFN1 MGLL MGP MIDEAS MIPEP MKRN1 MLLT11 MMP15 MMP2 MMP9 MMS19 MOBP MOGS MOSPD1 MPHOSPH6 MPP3 MPPED2 MPV17 MPZL1 MRAS MRPL33 MRPS10 MRPS18B MRPS21 MRPS25 MS4A6A MSH2 MSH3 MSMO1 MSN MST1R MTFP1 MTHFD2 MTM1 MTMR6 MTR MTREX MTRR MUC1 MUC5AC MUC5B MVD MVP MYB MYBL1 MYBL2 MYC MYH11 MYL12A MYL12B MYL6 MYO1C MYO1D MYO5C MYO9B MYOD1 MYOM2 MYOZ2 N4BP2L2 NAAA NAGA NAIP NALF2 NAMPT NAT1 NAT2 NBR1 NCAPH NCKAP1 NCOA4 NCOA6 NCOR1 NDN NDRG4 NDST1 NDUFA10 NDUFB3 NDUFB7 NDUFS4 NECAB3 NEDD4L NEFH NEK2 NELFE NELL2 NEMF NET1 NFATC4 NFIC NFIX NFU1 NHERF1 NINJ1 NKRF NME4 NNAT NOTCH4 NPAS2 NPC2 NPL NPM1 NPTN NR1D2 NR1H2 NR1H3 NR1I2 NR2C1 NR3C1 NREP NRGN NTRK3 NTS NUCB2 NUCLEOLIN NUDT1 NUDT2 NUTF2 NXF1 NXPH1 NXT2 OAT OCLN ODF2 OGT OLFM1 OMD OPA1 OPHN1 OR2I1 ORC6 OS9 OSGIN1 OSGIN2 OXCT1 P2RX7 P2RY10 P4HA1 P4HB PABPC1 PABPC1L PABPN1 PAEP PAGE1 PAH PAPSS1 PAPSS2 PARP4 PASK PATJ PAWR PBLD PBX1 PBX3 PCCB PCDH7 PCDH8 PCDHA9 PCK2 PCLAF PCSK6 PCTP PCYT2 PDAP1 PDIA2 PDIA3 PDIA4 PDK2 PDLIM1 PDX1 PDZK1 PEA15 PEG10 PEX14 PEX2 PEX5 PEX7 PFDN5 PFKFB3 PFKFB4 PFKM PFKP PGAM1 PGC PGR PGRMC1 PHKA2 PHKB PHLDA2 PI3 PI4KB PIGK PIP PIP5K1B PKD1 PKD2L1 PKM PLA2G15 PLA2G1B PLA2G4A PLA2R1 PLCL1 PLD3 PLEC PLK1 PLK2 PLN PLOD2 PLPP5 PLSCR1 PLXNA3 PLXNB1 PMAIP1 PMP22 PNMA1 PNN PNPLA4 PODXL POLB POLD1 POLD3 POLR1B POLR2A POLR3G PON2 PPARD PPFIA3 PPFIA4 PPHLN1 PPIF PPIG PPM1B PPME1 PPP1CB PPP1CC PPP1R16A PPP2CB PPP2R2B PPP2R5A PPP2R5D PPP2R5E PPP3CA PPP5C PPT2 PRAME PRCP PRDM2 PRDX1 PRELID3A PRKAA1 PRKCA PRKCD PRKCQ PRKCSH PRKCZ PRLR PRMT2 PRMT3 PRNP PRODH PROX1 PROZ PRPF3 PRPS1 PRPS2 PRRC2A PRRX1 PRSS12 PRSS16 PRSS8 PRUNE1 PSCA PSEN1 PSG1 PSMA5 PSMB10 PSMB2 PSME1 PTBP2 PTGES PTHLH PTK2B PTMS PTP4A2 PTPA PTPN12 PTPN18 PTPN21 PTPN9 PTPRG PTPRJ PTPRM PTPRZ1 PTTG1 PUM3 PVR PXDN PYGL PYY QSOX1 RAB13 RAB32 RAB3IL1 RAB5B RAB6A RAB9A RABEPK RABGAP1 RACGAP1 RACK1 RAD50 RAD54L RAG1 RALGPS1 RARB RASA4 RASSF1 RASSF2 RASSF7 RBBP8 RBL1 RBM3 RBM5 RBM6 RBMS1 RBP4 RBPMS RCBTB2 RCN1 RCN2 RECQL RECQL4 REEP5 REN RENBP RERG REST REV1 RFC3 RFNG RFXANK RGS14 RGS20 RHOB RHOC RHOG RHOQ RIOK1 RIPK1 RNASE4 RNASE6 RND2 RND3 RNF103 RNF13 RNF2 RNF7 RNPEP RO60 ROBO1 ROM1 ROR2 RORC RP2 RPGR RPL10 RPL10A RPL11 RPL12 RPL13A RPL19 RPL23 RPL23A RPL26 RPL3 RPL31 RPL35 RPL37 RPL37A RPL41 RPL6 RPL7A RPL9 RPLP0 RPLP1 RPS10 RPS12 RPS14 RPS15A RPS20 RPS21 RPS23 RPS24 RPS26 RPS27A RPS28 RPS29 RPS3 RPS3A RPS4X RPS4Y1 RPS6KA2 RPS6KA5 RPS6KB2 RPS6KL1 RPS7 RPSA RRAGB RRM1 RRP15 RTF1 RUNX1 RUNX3 S100A13 S100A7 S100P S1PR4 SACS SAP18 SAT1 SC5D SCAMP1 SCARB2 SCD SCEL SCG3 SCGB2A1 SCGB2A2 SCHIP1 SCNN1A SCNN1B SCNN1G SCP2 SDC4 SDCBP SEC22B SEC24A SEC24C SEC62 SELENOP SELENOW SEM1 SEMA3B SEMA5A SEPHS2 SEPTIN7 SERINC3 SERP1 SERPINA1 SERPINA3 SERPINA5 SERPINB1 SERPINB13 SERPINB2 SET SETD4 SF1 SF3A3 SF3B2 SFPQ SGSH SH2D2A SH3BP5 SH3GLB1 SH3GLB2 SHANK2 SHB SHMT1 SHMT2 SHOC2 SHROOM2 SIGMAR1 SIRT3 SKIC3 SKIL SLC12A2 SLC12A3 SLC13A2 SLC1A4 SLC20A2 SLC22A5 SLC25A1 SLC25A15 SLC25A6 SLC27A2 SLC29A1 SLC2A2 SLC30A9 SLC38A1 SLC39A6 SLC44A1 SLC4A7 SLC6A9 SLC75A1 SLC7A2 SLC9A5 SLIT3 SMAD1 SMAD2 SMAD3 SMARCA2 SMARCA5 SMARCC1 SMARCE1 SMC4 SMG1 SMIM11 SMPDL3B SNAI1 SNAP29 SNAP91 SNAPC2 SNRPA SNRPF SNX1 SORD SORT1 SOX10 SOX9 SP110 SP3 SPAG8 SPG21 SPG7 SPINK4 SPINT1 SPINT2 SPOCK1 SPRR3 SPRY1 SPTBN2 SPTLC2 SRCAP SRD5A2 SREBF2 SRP72 SRP9 SRRM2 SRSF1 SRSF9 SSBP1 SSR1 SSR2 SSR4 ST6GAL1 STAG1 STARD10 STC1 STC2 STEAP2 STK24 STK25 STK26 STMN1 STX6 STX8 STXBP1 STXBP2 SUFU SULT1A3 SUMO1 SUPT20H SUPT6H SUSD6 SUV39H2 SYNCRIP SYNGR2 SYPL1 SYTL2 SZT2 TAB2 TACSTD2 TAF1C TAGLN2 TALDO1 TANK TAP2 TAX1BP1 TAX1BP3 TBCD TCEA1 TCEA2 TCEAL1 TCF3 TECR TEK TESK2 TFAP2A TFAP2C TFE3 TFF3 TFPI2 TGFBR2 TGIF2 TGM1 TGOLN2 TGS1 THBS2 THEMIS2 THRB TIAL1 TIGAR TJP2 TK1 TKT TLE1 TLE3 TLE4 TLE5 TLR3 TM4SF4 TM7SF2 TM9SF2 TMBIM6 TMC6 TMED1 TMED2 TMED3 TMEM59 TMEM63A TMEM94 TMPO TMSB10 TNF TNFRSF10B TNFRSF11B TNFRSF12A TNFRSF1B TNFRSF9 TNFSF8 TNNT1 TNPO2 TOB1 TOGARAM1 TOPORS TOX3 TPBG TPD52 TPD52L1 TPI1 TRAFD1 TRAK2 TRAP1 TRD TRG TRH TRIM28 TRIP10 TRIP12 TRIP4 TROAP TSC22D1 TSC22D3 TSEN34 TSHR TSN TSPAN13 TSPAN15 TSPAN2 TSPAN3 TSPAN5 TST TTC39A TTC4 TTK TUBA4A TUBB TUBG1 TULP1 TULP4 TWF1 TXN TXNIP TXNRD1 TYK2 UAP1 UBA52 UBA7 UBB UBC UBE2C UBE2E1 UBE2G1 UBE2K UBE2L6 UBE2S UBXN8 UCP2 UGCG UGDH UGP2 UGT2B11 UGT2B7 ULK1 UNG UPF1 UQCR11 USP14 USP9X USP9Y UTP14A UTP25 VAMP3 VAV2 VBP1 VDR VIM VIP VIPR1 VIPR2 VLDLR VPS33B VPS45 VPS52 VSNL1 VWA8 WDFY2 WNT5A WWC3 XAF1 XBP1 XIAP XPC XPO7 XRCC5 YBX1 YES1 YWHAB YWHAH YWHAZ YY1 ZBTB35 ZC3H13 ZFAND6 ZIC2 ZKSCAN3 ZMPSTE24 ZNF146 ZNF184 ZNF189 ZNF195 ZNF217 ZNF23 ZNF24 ZNF264 ZNF267 ZNF273 ZNF281 ZNF302 ZNF384 ZNF83 ZW10 ZWINT

Column: bcr954-S3.xls-Sheet1-Unnamed_4
Caption: were rapidly induced by oestrogen both in the parental ZR-75-1 cells and in the BCAR**3**  Additional File 3An Excel file containing all data from the actual and virtual experiments meeting the selection criteria (see Fig. 1), Unigene cluster number, gene name and description, and cited literature data with regard to oestrogen-regulated gene expression in cell lines and associations with tumour phenotypes. Ordering is in accordance with the hierarchical clustering of all genes, using the columns depicted in Fig. 1  Click here for file
Genes (765): A2M ABCA3 ABCC2 ABCC3 ABCC6 ABCF2 ACBD3 ACOT13 ACP3 ACTG1 ACTL6A ADAM10 ADAM12 ADAM9 ADAP2 ADD1 ADD3 ADGRE2 ADI1 ADIRF ADPRM AFM AGPS AGR2 AKR1C4 AKR7A2 ALCAM ALDH3B2 ALDH7A1 ALOX15B ALOX5AP AMD1 AMFR AMY2B ANKLE2 ANP32A ANXA1 AP3S1 APLP2 APOD APP APPL1 AREG ARF6 ARFGEF3 ARHGAP5 ARHGAP8 ARHGDIB ARHGEF16 ARL3 ARL6IP1 ARL6IP5 ARPC5 ART3 ASCC1 ASL ASNS ASPH ASS1 ATF4 ATF6 ATOX1 ATP6V1G1 ATP8B1 ATXN2L AURKA AURKB AVL9 B4GALNT1 B4GALT1 BAG1 BAMBI BCAR3 BCL2 BCL2L1 BCLAF1 BHLHE40 BICD1 BIRC5 BLVRA BLVRB BMPR1A BNIP3L BRCA1 BRD8 BTG1 BTG3 BTN3A1 BTN3A2 C1S CALCA CALR CAMK1G CAND1 CANX CAPN9 CAPNS1 CAPRIN1 CASP3 CASP4 CCND1 CCNG2 CCNL2 CD24 CDC20 CDCA3 CDH1 CDH2 CDK11A CDK5R1 CDKN1A CDR2 CDS1 CEACAM6 CEACAM8 CEP126 CEP135 CETN2 CFB CHD1 CHEK1 CHKB CHMP2A CIRBP CIT CITED2 CKS2 CLCN3 CLDN11 CLDN4 CLGN CLMN CLU COL1A1 COPB2 COX10 COX6A1 COX7A2L CPE CPNE3 CPSF1 CRABP2 CRAMP1 CRIP1 CRTAM CSF2RB CSRP1 CSTA CTBS CTNND1 CTSB CTSD CTSK CUBN CUL2 CXCL8 CYB5A CYBA CYP27B1 CYP2B6 CYP51A1 CYP7B1 DAPP1 DAZAP2 DCAF5 DCLRE1A DDAH1 DDX11 DDX39A DDX5 DGAT2 DHCR7 DHRS2 DLC1 DLG5 DLGAP5 DMTF1 DNAAF9 DNAJB6 DNM1L DNMT1 DOCK1 DPP9 DSC2 DSG2 DSP DTYMK DYNLT3 DZIP1 EAF1 ECI2 EEF1A1 EEF1B2 EEF1D EEF1G EEF2 EFNA1 EGFR EGR3 EIF3C EIF3E EIF4A2 EIF4B EIF4E2 ELAPOR1 ELF1 ELF3 ELL2 ENTPD5 EPCAM EPS8L1 ERBB3 ERLIN2 ESPL1 ETFA ETV2 EXPH5 EZR F11 FADS1 FAM153A FAM89B FANCA FARP2 FAU FCGR2A FEM1B FGL2 FHIP2B FKBP4 FKBP6 FLNB FMOD FN1 FOLR1 FOXJ1 FOXM1 FPR2 FSTL3 FTH1 FUCA1 FUNDC2 FUT3 FUT8 FXYD3 FYB1 G3BP1 G3BP2 G6PD GABBR1 GAL3ST4 GALNT1 GALNT2 GARRE1 GATA3 GBA1 GCA GDF15 GFRA1 GJA1 GLA GLB1 GNA13 GNAI1 GNAQ GOLGB1 GPD2 GPRC5A GRAP GRB14 GRK5 GRN GSN GSTO1 GSTZ1 H1-2 H2AC17 H2AC18 H2AC8 H2AX H2BC12 H2BC21 H3-3A H3-3B H6PD HACD1 HAX1 HBP1 HCN3 HELLS HERPUD1 HEXA HIF1A HIPK3 HMGCL HMGCS1 HNRNPA1 HNRNPF HNRNPH1 HNRNPK HNRNPU HOOK2 HPX HSD3B2 HSF4 HSPA1L HSPA5 HSPA8 HSPG2 HTT IARS1 ICAM1 ID1 IER3 IFI44L IFNA2 IFNAR1 IFNGR1 IFRD1 IFT52 IGF2R IGFBP4 IGFBP5 IL10 IL10RB IL1R1 IL24 IL32 IL36R IL6ST ILF2 INPP5B IQGAP1 IRF2 IRF6 IRX5 ITGA2 ITGA6 ITGB1 ITGB4 ITM2B ITPK1 ITPKC JAG1 JMJD6 JRK KCNJ5 KCNK1 KDM3A KIF11 KIF20A KIF22 KIF5B KIFAP3 KIZ KLRC3 KPNA2 KPNA4 KRT18 KRT2 KRT7 KRT8 KRT83 LAD1 LAGE3 LAMA3 LAMB1 LAMP2 LDHA LEP LGALS1 LGALS3BP LGALS8 LIMA1 LLGL2 LRRFIP1 LRRN3 LUC7L3 LYPLA1 MAGEA3 MAN1A2 MAOA MAP3K11 MAP3K14 MAPKAPK2 MAPT MAT2A MAZ MBD3 MBD4 MCF2L MCM5 MCM7 MDC1 ME1 MEIS3 MELK METTL3 MGLL MGP MKRN1 MMP9 MMS19 MOBP MPP3 MPPED2 MRPS25 MSMO1 MST1R MTFP1 MTMR6 MUC1 MUC5AC MUC5B MYB MYBL2 MYC MYL12A MYL12B MYL6 MYO1C MYO1D MYOM2 NAGA NAIP NAMPT NANS NAT1 NAT2 NBR1 NCAPH NCKAP1 NCOA4 NDST1 NEDD4L NELL2 NEMF NHERF1 NPAS2 NPC2 NR1D2 NR1H2 NREP NRIP1 NTS NUP188 NXF1 OCLN ODF2 OGT OLFM1 OPHN1 OR2I1 OS9 OSGEP P2RX7 P2RY10 P4HB PABPC1 PAPSS1 PAPSS2 PATJ PAWR PBX1 PBX3 PCCB PCDH7 PCLAF PDCD4 PDIA2 PDIA3 PDZK1 PEA15 PEG10 PEX14 PFKFB3 PGC PGK1 PGR PIGF PIGK PIP PKM PLA2G1B PLA2R1 PLEC PLK1 PLK2 PLN PLOD2 PLPP5 PLXNA3 PMAIP1 PMP22 PNN PNPLA4 POLB POLD3 POLR1B POLR2J2 POLR3G PON2 PPIF PPM1B PPME1 PPP1CC PPP2R5A PPP2R5E PPP3CA PPP5C PRAME PRCP PRDM2 PRKCSH PRLR PRMT3 PRODH PROZ PRPF3 PRRC2A PRSS12 PRUNE1 PSAT1 PSCA PSG1 PSMB10 PSME1 PTBP2 PTGES PTP4A2 PTPN12 PTPRM PTPRZ1 PTTG1 PUM3 PXDN PYGL QSOX1 RAB13 RAB3IL1 RAB6A RABEPK RACK1 RAD50 RAD54L RAG1 RAPGEFL1 RARB RBBP8 RBL1 RBM3 RBMS1 RECQL4 RERG REST RFC3 RHOC RHOG RIOK1 RNASE4 RND3 RNF13 RNPEP RPL10 RPL10A RPL11 RPL12 RPL13A RPL17 RPL19 RPL23 RPL23A RPL29 RPL3 RPL31 RPL35 RPL37 RPL37A RPL41 RPL6 RPL7A RPL9 RPLP0 RPS10 RPS14 RPS15A RPS20 RPS21 RPS23 RPS24 RPS28 RPS29 RPS3 RPS3A RPS4X RPS4Y1 RPS7 RPSA RTF1 RUNX1 S100A7 S100P SAT1 SCAMP1 SCARB2 SCD SCEL SCGB2A2 SCNN1G SCP2 SDC2 SDC4 SDCBP SEC24C SEC62 SELENOP SELENOW SEMA3B SEMA5A SEPHS2 SERPINA1 SERPINA3 SERPINA5 SERPINB13 SERPINB2 SET SF3A3 SFPQ SHB SHOC2 SHROOM3 SKAP2 SLC12A2 SLC12A3 SLC12A8 SLC1A4 SLC22A5 SLC22A9 SLC25A1 SLC25A6 SLC38A1 SLC39A6 SLC4A7 SLC6A9 SLC7A2 SMAD1 SMARCA5 SMARCE1 SMC4 SMG1 SMPDL3B SNAPC2 SNRPA SNX1 SORBS1 SORD SP3 SPINK4 SPOCK1 SPTBN1 SPTBN2 SPTLC2 SRD5A2 SRRM2 SSR2 STARD10 STC1 STC2 STK26 STMN1 STON1 STX6 STX8 SULT1A3 SYTL2 TAB2 TACSTD2 TAF1C TAGLN2 TCEA2 TCEAL1 TEK TESK2 TFAP2A TFF1 TFF3 TFPI2 TGM2 TGS1 THOC1 TIAL1 TJP2 TK1 TLE3 TLR3 TM4SF4 TM9SF2 TMBIM6 TMEM59 TMPO TNF TNFRSF12A TNFRSF9 TNFSF8 TOX TOX3 TPBG TPD52 TPD52L1 TPI1 TPT1 TRAFD1 TRAK2 TRAP1 TRIP10 TRIP12 TROAP TSC22D3 TSHR TSPAN14 TSPAN15 TSPAN2 TSPAN5 TTC39A TUBA4A TUBG1 TULP1 TWF1 TXN TXNIP TXNRD1 TYK2 UAP1 UBA52 UBB UBC UBE2C UBE2S UCP2 UGCG UGDH UGT2B11 UGT2B7 ULK1 UQCR11 USP14 UTP14A UTP25 VAMP3 VDR VIP VIPR1 VIPR2 XAF1 XBP1 YBX1 YWHAB YWHAZ YY1 ZC3H13 ZKSCAN3 ZNF24 ZNF264 ZNF273 ZWINT

Column: bcr954.nxml--Gene
Caption: For quantitative reverse transcriptase-mediated polymerase chain reaction (RT–PCR), **2**  Primer informationHPRT1HMBS (= PBGD)IGFBP5ESR1 (ERα)CSTD (cathepsin D)TFF1 (PS2)MYCESR2 (ERβ)PGRERBB2 (HER2/Neu)BCAR3BCAR1EGFRGeneCDKN1APGK1IL1R1CSTATFF3FMODPDZK1APODMGPPSAT1
Genes (18): APOD BCAR1 BCAR3 CDKN1A CSTA EGFR FMOD HPRT1 IGFBP5 IL1R1 MGP MYC PDZK1 PGK1 PGR PSAT1 TFF1 TFF3
